Gene lists read by software from the paper's tables and supplementary files (Rummagene). Names were converted to human gene symbols, whatever the organism studied; row order is not kept.

Genes (17): HMGA2 IL6 FAP PTPRC COL1A1 OLFM4 CCL2 PDPN VIM FABP4 PDGFB CXCL1 LGR5 HPRT1 CCN2 PECAM1 PLIN2
Column: mmc3.docx-0-Gene
Caption: Supplemental Methods and Table A1

Paper: PMC9340885
